Paper: PMC12878480
Gene lists read by software from the paper's tables and supplementary files (Rummagene). Names were converted to human gene symbols, whatever the organism studied; row order is not kept.

Column: jogh-16-04034-s001.pdf-7-C1
Genes (9): C12orf57, C2, C3, C4A, C5, C6, C7, C9, SUPT20H

Column: jogh-16-04034-s001.pdf-10-Country
Genes (11): BBS9, C12orf57, C2, C3, C4A, C5, C6, C7, C9, PLAC8, SUPT20H

Column: jogh-16-04034-s001.pdf-13-Country
Genes (13): BBS9, C12orf57, C2, C3, C4A, C5, C6, C7, C9, NUCLEOLIN, PLAC8, SUPT20H, TBL1XR1
